Paper: PMC3578142
Source: Rummagene, which extracts columns of genes from supplementary tables. Genes are given as human symbols even where the study used another organism, and not in the table's order.

Column: v1.xml-Table_1-Gene_Locus
Genes (8): PICALM, CR1, MS4A4A, ABCA7, MS4A6A, MS4A4E, BIN1, MS4A2

Column: v1.xml-Table_2-GWAS_identified_loci
Genes (5): BIN1, PICALM, ABCA7, CR1, CLU
